Paper: PMC5056458
Source: Rummagene, which extracts columns of genes from supplementary tables. Genes are given as human symbols even where the study used another organism, and not in the table's order.

Column: ncomms12950.nxml--Genes
Caption: with comb mass, we identified an additional candidate, ARHGAP25, as also being significantly associated (**Table 2**)  Associations between comb and fecundity phenotypes in the wild × domestic intercross of genes in feralisation sweeps in KauaiSEMA3AARHGAP25DPYSL3STK32AEFR3ALOC419677NSL1PPIESTX2NT5C1APABPC4BMP8AMOCS3
Genes (12): ARHGAP25 BMP8A DPYSL3 EFR3A MOCS3 NSL1 NT5C1A PABPC4 PPIE SEMA3A STK32A STX2
